Source: Rummagene, which extracts columns of genes from supplementary tables. Genes are given as human symbols even where the study used another organism, and not in the table's order.

Genes (14): ITGAM, FCGR3B, NCF1, STAT4, C4A, APOL1, PTPN22, IKZF1, STAT1, TLR7, PRDM1, NCF2, VGLL3, TNFAIP3
Column: v1.xml-Table_1-Gene

Paper: PMC8135909
